Source: Rummagene, which extracts columns of genes from supplementary tables. Genes are given as human symbols even where the study used another organism, and not in the table's order.

Genes (13): APCDD1, BCAN, BNC1, CCND2, FBN1, FBN2, FLRT2, GIPC2, GPM6B, LCAT, PLD5, PLSCR4, SFRP1
Column: 41598_2017_Article_424.nxml--Gene
Caption: of deregulated genes was assembled by comparing expression array data from normal cell line MCF-**1**  Selected genes that show hypermethylation and downregulation in breast cancer cellsSFRP1BNC1CCND2GPM6BFLRT2FBN2BCANGIPC2PLSCR4LCATAPCDD1FBN1PLD5

Paper: PMC5428463
